Gene lists read by software from the paper's tables and supplementary files (Rummagene). Names were converted to human gene symbols, whatever the organism studied; row order is not kept.

Genes (12): EGFR MAPK3 AKT1 MAPK1 CCR6 GRB2 FOS MAPK8 SHC2 RAF1 MAP2K2 MMP9
Column: WJG-24-3398.nxml--Genes
Caption: proliferation, so RT-qPCR was performed on the samples at days 1, 2, 3, and **4**  Comparison of CCR6 expression and genes in the MAPK pathwayCCR6EGFRFOSSrcPI3KAKT1JNK1NFκB1MMP-9GRB2SHC2K-RASRAF1MEK2ERK1ERK2c-myccyclinE1

Paper: PMC6092578
